Paper: PMC11448267
Source: Rummagene, which extracts columns of genes from supplementary tables. Genes are given as human symbols even where the study used another organism, and not in the table's order.

Column: 40170_2024_357_MOESM2_ESM.xlsx-Supplementary_table_2-Supplementary_table_2_Genes_differentially_expressed_padj_0_05_in_basal-like_n_3_vs_classical_n_5_PDOs
Genes (151): NR5A2 SLCO2A1 SHISA3 AR SELL CEACAM7 MEFV SLCO1A2 PKP1 ADGRG7 OPTC ADAP2 IKZF1 CSF2RA MUCL3 APOD UCMA PIK3C2G LDLRAD1 HSPH1 PSG6 FER1L6 MAF H2BC15 ADIRF CCR3 PEDS1 AGTR1 REEP1 DUOXA2 DUSP14 ZNF717 SLC25A34 ROR1 PELI2 ZNF677 FOXD3 SPTSSB DEPTOR PKHD1 GALNT10 ZNF135 LUZP2 IGF2BP1 ANKRD62 CYP2C9 TNS1 KCNJ15 PTX3 MLLT3 HEATR9 DLGAP2 ZSCAN23 MPP1 BMP2 TMEM119 UPB1 HMOX1 BPI LAYN SPMAP2L RUNX3 FREM3 PRKAG3 NIBAN3 ISX GGT5 H1-2 FCGR2B JAKMIP2 PTCHD1 SLC35F4 SMOC2 MPIG6B CCL5 FYB1 RERGL NRG3 MEIS2 LGR5 PRSS1 DMP1 CACNA1H C12orf60 PGCKA1 NXNL2 RPS4Y1 DAZL ST8SIA3 FOXC2 IAPP VSIG1 KCNK1 TMOD2 DUOX2 AKR1B15 CA3 ROBO2 PLXDC2 SUSD2 MLN LYPD3 TSSK2 LAG3 C3orf22 CHST13 RBP7 GLP2R CEACAM8 TRPC6 NES MAGI2 RGS6 PRTN3 TPRX1 PDE6G FSD1 PDE11A GYPB FCRL4 CEACAM3 MECOM ALDH1A2 ICAM4 ZSCAN18 PSG11 LNX1 PNLDC1 A4GALT FIBCD1 ADGRL3 CDH11 POPDC3 SYT13 PLCZ1 FCGR3A SLCO1B1 DNAJB1 GPR20 CTSB SHISA6 KLRC1 CREB3L1 LIMS2 MGP VTCN1 C3AR1 ADAMTS10 SRGN BAG3 ONECUT2
